Paper: PMC5506095
Gene lists read by software from the paper's tables and supplementary files (Rummagene). Names were converted to human gene symbols, whatever the organism studied; row order is not kept.

Column: 125_2016_4074_MOESM3_ESM.xlsx-Blad1-Unnamed_2
Caption: Comparison of the expression levels of 11,7**2**  (XLSX 16 kb)
Genes (11): ANP32B PFKFB3 ARHGAP26 FIP1L1 SAMD4A AMPD3 PTPRJ IRS2 ADAMTS2 COL4A1 GAB1

Column: 125_2016_4074_MOESM5_ESM.xlsx-Blad1-Unnamed_2
Caption: DMS and identified 223 IR-associated genes containing a total of 336 DMS (ESM Table **5**)  (XLSX 75 kb)
Genes (218): AGL ANO6 LAMB3 SH3PXD2B TARS3 ATXN2 BCL2L1 TUT4 ADAMTS2 NECAB1 EDRF1 NIPSNAP3B C6orf47 FGF2 CD248 AGO3 GPBAR1 AKAP11 BRAP SLC3A2 ACTA1 HELZ N4BP2L2 PRKD3 LMBRD1 UBR5 CITED2 PTPN14 PTGER3 SEMA3G BTNL9 MSH3 EIF3H TLR3 XRN1 TRIM33 DZIP3 ZMYM5 DYNC2H1 LETMD1 UTRN USP13 GAB1 GCLC COL4A2 PAG1 CCDC50 ALDH1A1 ZEB1 CIRSR PFKFB3 KMT2E ABCC3 GNAI1 NR3C1 CIDEA RPRD2 CADM2 PHLPP1 SERINC2 MCOLN3 ADH1C ATE1 ZNF25 SRRM1 ID3 UBXN7 TM7SF2 BMP6 PPM1A MYH10 BMPR2 C1QTNF7 KRCC1 GATAD2B FRAT2 ADCY7 HIPK3 PPP2R3A ADRB2 IRF8 APLF NEK7 SSBP2 DLGAP4 BNIP3L CSPP1 ARID2 FMNL1 CYTH1 KLHL24 AKT3 ANP32B ISCU RNF180 ARHGAP26 RANBP9 CCND2 PHKA2 ADH1B EHD4 IRS2 SH3D19 TNFRSF12A RSL1D1 MYOM1 CEP120 FLNC CRLS1 ZDHHC17 PDE3A ATP10A EPB41L4A PTPRJ HEY2 EPC2 SETD2 RTN4RL1 ARHGAP24 PDIA4 ALPK3 TRIM24 ARID4A AMPD3 RTRAF ID4 MAOB HK1 SEMA6A COL4A1 FIP1L1 NECTIN3 RHOT1 QSOX1 MOCS1 CSK RASSF4 NFIA CLSTN3 UBE4B PTRH2 LRRK1 PPRC1 BEST1 SLC4A4 EIF1 RUNX1T1 DNAJC19 CYP4X1 TMEM47 S100A3 NBN CHST3 MAST4 PCMTD1 CDC42BPA B4GALT1 STOX1 PDK2 ITPRID2 ACSS3 TSPYL2 SH3RF3 PLEKHA5 ADAMTS15 EYA2 NSD3 LOXL2 BRAF MXRA5 PRRT4 SYNE2 ZNF644 SNRK PCM1 CMSS1 RBMS3 SMAD9 TFDP2 NRIP1 KCNN4 P3H2 CEP70 FRS2 C1orf52 COL5A2 RNF217 MEOX2 SAMD4A GPC1 PHLDB2 NEDD4L CWF19L2 RBL2 PCDHB13 CRIP1 MAPK8 SMARCA1 AUH COL6A2 PXK NDRG1 STX11 HSD3B7 ZFHX4 ADAM12 EDNRA SIN3A ROR1 USP30 EPS15 NCLN TBL1XR1 KCNAB1 CDKL5 TNS1 SPATA7 COL5A1

Column: 125_2016_4074_MOESM2_ESM.xlsx-Blad1-Unnamed_1
Caption: Comparison of the expression levels of **1**  (XLSX 122 kb)
Genes (611): ARNT CCNG2 FBXO32 FMNL1 ANKRD20A1 GALNT2 TAF9B FCHSD2 HIPK3 NIBAN2 MYOM1 WDR19 GPBAR1 NOA1 PHIP ZNF83 C1orf52 AMPD3 METTL5 ISOC1 RFC1 CMSS1 FBXO11 PSIP1 PDE3A LOXL2 ABCC3 TNFSF10 COL8A1 SEC24B GJC3 BTBD8 AOC2 FLNC CIRSR RSL1D1 CWF19L2 ZBTB44 TSPYL2 ID4 ZEB1 HK1 NDRG1 LVRN NMRK1 ADAMTS2 BRWD3 IL20RB PTRH2 ARHGEF26 MED14 IRS2 RBM41 ZMAT1 PDIA4 BBS4 PRRT4 COL4A4 DZIP3 FIP1L1 STX11 FAM47E SIGLEC1 COL5A2 CIDEA ADAM33 RWDD2A COG6 EYA2 INSIG1 RPRD2 USP13 RMND5A GSTA4 AGPAT5 RLF YARS1 ID3 SLC3A2 RDH10 SIK2 CSK SHPRH EDNRA CD248 ALG10 DLGAP4 N4BP2L2 ZNF510 LILRB5 PRDX6 PPP2R3A TLR3 TSPYL1 TPR KRCC1 DNAJC19 SLTM SEMA6A ZNF277 ANO6 NSA2 ALDH6A1 SCAF4 EMC2 NIPSNAP2 FRAT2 ZMYM5 ARID4A S100A4 HYOU1 CSPP1 YWHAH GOLGA4 RANBP9 COL6A2 FSTL3 GPR160 PIK3CB APLN CYP4X1 FRS2 CSF1 RCOR3 RBL2 PYGO1 PMPCB EDRF1 UBR5 ARHGAP24 SERPINE1 PRKD3 ST13 EPB41L4B PHKA2 PAWR ZC3H7A ATXN2 NOMO2 DEFB132 PKN2 TM7SF2 EBF2 FBXO27 SMARCC2 CCDC59 CLSTN3 ACSS3 TOMM20 CENPC DDIT4 KLF8 TCAIM COBLL1 UTRN NECTIN3 GATAD2B DYNC2H1 SOS2 PAG1 TIMM9 KCNAB1 BRAF HSPA6 SRPRB PDHX UBE3A FMO2 PCLO CDR2L KMT2E IRF8 CRYZL1 KLHDC1 AKT3 PKM SMAD5 STX7 CNKSR2 COIL CARF GXYLT1 QSOX1 LIN7A CD200 PECR AUH RICTOR AKAP9 ADH1C SWT1 ANKMY2 LAMB3 GAB1 ARHGEF28 CFAP69 ZFHX4 SMARCA1 SSBP2 DRD1 CCDC167 DARS1 MAPK8 SEMA3G BTNL9 AKAP11 SETD2 GKAP1 SLC25A27 TMEM128 COL5A1 CCDC146 KDM6A MAST4 MVP YTHDC1 ZNF615 P4HB GLCCI1 JMY CDKL5 NFIA SENP2 EAPP FAM204A GHR SLU7 ZBED11 C6orf47 KMT2A USP8 ORC2 PNISR EIF4EBP2 GABARAPL1 EIF1 PHLPP1 NRIP1 ORC3 ROR1 SLC25A20 TUBB2A GNAI1 RTN4RL1 TFDP2 CRIP1 COLGALT1 COL4A1 ITGA1 UBE2R2 ABCA10 ZCCHC7 NT5DC1 USP30 BAG4 MPDZ TUBB2B XRN1 PAIP2 CPED1 CCNI PSAT1 CRYBG3 SMAD9 MOCOS GOLGB1 HOOK3 BRAP IL6R ARHGAP26 MYSM1 PFKFB3 ATG14 ANKRD29 PCDHB13 APLF COQ8A ITPRID2 MTIF3 KRABD2 BNIP3 TMED9 ZNF235 FNTA GPATCH1 CEP44 LETMD1 NR3C1 EPC2 GABPA PPM1A FGF2 SELENOK PLEC MICU3 LYPLAL1 CLIP4 COL4A2 AASS ACTA1 NBN TRIM24 USF3 ZNF292 PTGER3 SLK ZDHHC17 GPD1L SH3PXD2B CSRP2 CEP57 KIF2A UFL1 PAN3 ALDH1A1 SLC35A3 ARHGEF6 CEMIP2 RUNX1T1 FXR1 ECM2 P2RX6 UVRAG EMC3 SH3RF3 PREB GUCY1A1 SAV1 CEP19 ANKRA2 TFCP2L1 SPATA7 P3H2 ERCC6 ATP10A RTRAF EIF2S3 PLEKHA5 ADAM12 EIF4B ADH1B OSGIN1 NOMO3 FFAR4 RB1CC1 HADH USP25 SECISBP2L TOM1L1 EHD4 CCND2 TXNDC16 TRIM33 RHOT1 TNS1 VIRMA UBXN7 ALPK3 SLC4A4 DHFR ESR2 NECAB1 MAOB TNFRSF12A CPNE3 SSB PAPSS2 ADHFE1 KANSL1L MYH10 FITM2 TLCD1 ATL2 FAM13A IGBP1 DIS3L KDR SMG9 CEP120 SH3D19 ATE1 HEY2 LRRK1 CFAP68 SARAF RTTN COL6A1 NSD3 HBP1 SYDE2 CHST3 RBMX C1QTNF7 PCDHB14 POLI KCNJ8 RGS22 RBM48 UACA CLPX PPIL4 ACVR1C CCDC66 PPIG ORC4 ATP23 U2SURP TUT4 WASL AGL DAPK2 PTPN14 MSH3 NCLN NUP188 ETFA EFCAB14 RRBP1 ZNF25 CNOT4 DBI GPC1 PIK3R4 NLN B4GALT1 NEK7 KLHDC2 FLNA PNRC1 STAG2 PPP3R1 ARID2 HELZ PGAM1 RBMS3 NANOS1 DSG2 GMCL1 ZNF148 CYTH1 CHAC1 PHF3 KLHL24 MOCS1 PXK UBN2 SYNE2 CCDC102B BLTP1 RNF217 ERG GTPBP10 PPRC1 STOX1 MBD5 DCUN1D3 EPS15 COL5A3 HMGN5 LRRC25 SERPINH1 PTPRQ ALMS1 KPNA5 BMP6 UBR3 CILK1 TOR1AIP1 RNF180 NAALAD2 PPWD1 PCMTD1 OR51E1 CADM2 ZNF644 KRIT1 RCN3 PEX1 GTF3C3 PCCA SMARCE1 SLC30A1 BNIP3L MAP3K5 PLEKHO2 TPT1 TARS3 PLA2R1 WDPCP IGSF21 BEST1 ABCC9 NEDD4L GOLGA8J TYMP MXRA5 RASSF4 SLC39A7 ATMIN FGD2 EIF3E ANP32B FBXO48 ZC3H6 TMEM106B TAGLN2 SLC19A3 SIM1 COPS2 BCL2L1 PCDH18 ATF7 PSMG2 CSNK2A2 GSDMB TMC7 SNRK BAZ2B TMEM47 GALNT16 CAMKK1 CYBRD1 KCNQ3 CTPS1 LMBRD1 RBMS2 MAOA NIPSNAP3B PTPN13 CHAMP1 TBL1XR1 PTPRJ SAMD4A SIN3A FBXL20 TRDN CITED2 ACVR2A LOXL4 S100A3 AGO3 SCAI CEP112 LCA5 HIVEP2 PRKAR2B NAP1L1 EIF3H CCDC50 TRIM23 FJX1 PIK3C2A KCNN4 WDR48 PDK2 ZMYM2 MYEF2 GCLC ADCY7 SERINC2 PTPN4 CRLS1 ABCC1 PHLDA2 ANG NOMO1 KRT79 KIZ ZNF791 YES1 MRPL45 SPX PHLDB2 GCFC2 HSD3B7 FOXJ3 CST3 CEP70 ADRB2 PCM1 PDE3B DMD TTC21B ZBTB10 PLSCR4 SLCO2B1 DIAPH2 NFAT5 AVPI1 RHOBTB1 ISCU MBTD1 SEMA6D POGZ CDC42BPA ADAMTS15 R3HDM4 EPB41L4A CAPRIN2 CUL1 SIRT1 FGD4 EPB41L5 TJP1 BMPR2 CCNG1 SRRM1 NCBP3 MCOLN3 MEOX2 UBE4B

Column: 125_2016_4074_MOESM8_ESM.xlsx-Blad1-Unnamed_2
Caption: in PBMCs. There were no significant DMS after correction for multiple testing among the **9**  (XLSX 292 kb)
Genes (1738): RP1L1 ADGRG2 CNNM2 SLC45A1 RPTOR RAD52 CLEC3B FMN1 DAPP1 UBR4 MAJIN DDR2 CTSV HRCT1 KCNMA1 CAB39L PSD MAP3K7CL MYH9 SLC25A52 FIBCD1 CTNND2 APC2 TNFSF8 CISD3 ARHGAP17 ZNF19 CYTH1 MBNL1 COL6A3 LYPD4 DCLRE1B IL17RA MAPK15 MACROH2A2 FIGLA CRABP1 RORA SIM1 KHK TOX2 CUX2 CABP1 HNF1B ITK ALDH4A1 GALR2 UGT3A2 CHMP2A REEP3 TMPRSS7 CCDC39 FNDC1 RNF19B GCK KIF17 TRHR ANLN SAV1 PWWP2B LRPAP1 RBMX NR2F1 KCNAB1 RAPGEF1 RAI1 FZD7 NPR1 CD207 IPCEF1 CUX1 TMEM245 EIF4E3 LSR LMF1 CACNA1B MYT1L GPR176 PLCG1 MMP21 ARID5B TP53BP1 HECW1 MAML3 NDUFA13 TAP1 HLX ERG AJAP1 GJD4 MCF2L TMEM212 GAD2 MOB1B GSG1L BABAM2 TAS1R1 KCNQ1 KLHL6 MGAT5B GRIA4 ITPR2 ASIC2 ARMC2 STK32C RBM11 BRF1 KLK15 PLXNA4 UBR3 LOXL1 P4HA3 SKI IL17RE KCNA5 PPP1R14A CFDP1 PAM CNTNAP2 IGF2BP3 TSLIG3B PRSS22 TRERF1 HEATR5B MTCL3 ANKMY2 NKX2-3 C11orf21 LSMEM1 GJB1 NTM ZNF555 CAPN10 KIF26A KNDC1 PLCB2 LRRC20 MORN3 GPR132 ABCA12 CTHRC1 GTPBP4 CALCR CNOT12 PXDN BCAR1 KAT5 GPR39 CLPTM1L GRIN2A ZNF678 STX8 PTPRE KSR1 RLIG1 TBATA ZNF239 ANKRD11 ARNT2 ADCY4 SETDB1 CHST11 RGS20 ABO GPBAR1 CTBP1 CATSPERG CALCA PALM2AKAP2 AKAP13 NEK7 KLHL30 CRTAM FOXI1 RFX4 RPL27A KIF13B MAPK13 ELK3 PTPRK AGBL4 PRRX1 TGM3 IQSEC1 LRCH1 SBSPON RHPN1 NPAS1 TRIM31 RASSF5 EPDR1 CCNA1 KRT38 SGCG ESRRG INMT CPAMD8 ZNF283 NEURL1 TMEM179 PRXL2C PAX6 PIEZO2 MERTK GOT1L1 SHISAL2A BEGAIN PEA15 HDAC4 WWP2 DOCK9 CITED4 LDB3 EPHX3 GNG7 EDEM1 MX2 IARS2 SORBS1 RASSF2 GRIP1 FAM174B ZC3H13 LGI4 CHM ADCY5 ANKRD33B GAS7 RYR1 SRC RBM38 MTNR1B RSPO1 DENND2A LMAN1 TMEM216 TNFSF14 CLMN NTF4 PPP1CC RIPPLY2 PSD4 SH2D3C PTPRU IL9 ANK2 MYC ZNF536 HSPB3 SREBF1 GNRH2 MARCHF3 MYO1G TGFBR2 GDF5 TSKS ARPC1A ARSG CCNJL NRG2 GPR160 TIPE1 GDPD1 SAAL1 MAPRE2 ANKRD34C FCHSD1 SRRM3 TEX10 ACSL5 FOXP1 H3C8 COX6A2 TEC MIB2 SPP1 ZFR2 DGKB PM20D1 ZKSCAN7 EFHD2 PCDHA6 VDR KIFC3 SH3PXD2B KIAA1217 ADAMTS2 EMP2 KIAA2013 GPR34 GATA3 AGAP1 MAN1A1 TAOK3 SDCBP2 SH3PXD2A PUM1 GLI2 CLPB ATG7 CPA2 SPHKAP STK10 PWWP2A SPNS3 MAP3K20 BICRAL IL22RA2 DSC1 TBC1D10C ZNF778 PER2 MYO1B PLEKHA7 COL4A1 ABL1 NXN STK38L RIGI CASP8 ITSN1 PPP2R2A CX3CL1 ZHX2 ADGRD1 OPCML MACROD1 ZNF805 ASCL4 JMJD1C CTTNBP2 CTNNA2 C2orf68 PDLIM2 TUBA1B MSI1 SH3BGRL ME3 CP SOCS7 F13A1 CYFIP2 NEUROG2 ERICH1 CFAP251 APOBR ZNF471 KRT6B HOXD13 GAD1 PIK3R6 AMN FKBP1B ABTB3 GRK5 TBPL1 AMD1 NBPF3 DDIT4L HTR2C OSM AKR1D1 LYSMD1 GPX5 ARHGAP15 NID1 GPNMB SCUBE3 CACNA1G FAM219A WWOX TPO OPRM1 DENND2B PDE4D LIMCH1 UNC93B1 ALKBH7 PLD4 CNTN1 CYYR1 COL15A1 OLFML1 SH2D5 DPYD USP5 XPO6 LRFN5 MXRA5 MUSTN1 EBF3 HMSD IRF1 WDR11 CDH17 SELENON AQR FILIP1 SLC30A9 SLAIN1 COL16A1 ROR1 TMEM200C ASCL1 ADAP1 LRRC61 MARCHF10 C12orf75 ATXN7 SALL3 PCDHB7 EIF3G PENK RPS4Y2 SLC6A1 SPIN2A B4GALNT1 DIP2B ARHGEF10 RERE OBSCN CEBPE GCOM1 CHST6 PAK3 XRCC3 CITED1 HRH2 GNAQ ARMC3 PHYHD1 LY6G6D ONECUT1 ULBP2 HLCS SLA TMEM116 CEP170B SH3TC1 ADAM33 MAP9 ZFAT AADACL3 PLIN1 CTTN CACNA1C SNPH HYDIN C1orf35 CACNA2D3 MAGI2 CLTRN MBP ELOVL5 ZNF106 PACS2 CMTM1 MAN1C1 MYOF TTLL6 AGPAT4 RXRA DYRK2 GRIK2 RBFA GLS2 ARRB2 MARCHF7 EIF1AX C1orf94 PRKCH HELT CREB3L2 IKZF1 ARID1B WNT5A ZNF92 CORO2B ZBP1 EDNRB PAX8 EHD4 ADGRL1 SMAD9 GULP1 UBD LPAR5 UHRF1 PIGW DEGS2 ERCC6 MS4A4A HOXD8 PTPRC ABRA IMPDH1 KCTD7 NRN1L CAPN2 HAS1 MTM1 ARHGEF26 PPP1R10 HIVEP3 MRGPRE AJUBA PPT2 LEF1 UQCC4 CD34 PHKG1 THUMPD2 VSTM2B RAB17 AMOTL1 STK24 HOXA10 ITPR1 ANK1 RFLNA PRDM16 ABTB2 PLK2 C1QTNF1 DRD3 IRAG2 SFMBT2 DOCK8 AK5 CSRNP2 C16orf54 DMD LRBA SIPA1L1 AMDHD1 MLIP HSPE1 WNT5B TGFB1I1 RCOR2 NAGK GRIK5 NCOR2 DNAJC17 JDP2 NFE2L3 PI4KB DHX37 EEF1A2 LILRA2 OGDHL PSMD1 TEAD1 FAP PPM1E FAM168B TSNARE1 ARHGAP9 ESM1 PXDC1 CYB5R4 ATP10A NLGN4Y DGKD UNC5C DUSP14 S100B MAD1L1 IQCE SPN PSMG3 NFIX SYTL4 TTLL13 NRXN2 PHF21A UPF2 CORO1A SDC4 CD22 TGFB3 FOXD1 HIC1 SHISA3 GAREM2 CEMIP ARL15 DENND3 SHTN1 DNMT3A ZSCAN1 ADAMTS9 CD6 SLC10A6 MB21D2 BTNL9 FNBP1 F11R HNRNPD ZNF560 ASNS CCDC88C CHRM1 PNMA8A ATRNL1 CPLX1 RAD51B BAHCC1 ADCY2 RUNX3 SUMO1 IFITM5 TMEM120A CCND2 TLX2 ADGRA2 HLA-DMB BPI P2RY14 DEPDC4 PPP1R3C UBE4B STAP2 CLEC4E GNAO1 MAP1LC3A PLAC8 OTP PCDHGA1 CCDC181 TBX19 SLC6A12 KCNB2 COPS9 KLHL3 MYL9 RSPH14 PIWIL1 NIPAL2 PTPN14 HEPACAM2 ABCB1 MKX LINGO3 AMPH NTRK3 TRAF3IP3 SLC25A21 IGFBP3 CYBC1 JAKMIP3 CHLSN VENTX TBCK EXOC6 NPSR1 C3orf52 ELF1 PARVA SPAG11B CAPN12 DENND1C S1PR4 CD44 SOAT2 FREM2 HOXB13 ZNF354C PAX9 DPP4 LYPLA2 ADORA2A MYLK2 ZNF101 MUC6 SEMA3B AMER3 WNT6 RANBP3 PIK3IP1 VTI1B AMZ1 CACNA1A ARHGAP12 INF2 LMNA SDC1 TRPC7 INA TMCO1 TBC1D4 FBXO17 POU3F3 NKX3-1 DAPK2 SLC29A1 GUCY1A2 PIK3R3 TRIM40 B4GALT4 COL12A1 BOLL SLC11A2 TUT1 UACA TPGS1 PC ADRA1D VWF GIPC1 PLPP1 RBM46 LIMS2 EPHA3 PAPLN IL31 PAX7 FAT2 CDH10 CYB5R3 AFF3 PTPRS ZSCAN22 ALDH1A3 TRAPPC9 SGSM1 KIAA0930 VAX2 PRRC2A ITGA4 RAVER1 TSPAN18 PDGFRL TMEM121 EVPL NFAT5 PHACTR2 VSNL1 ELAC1 FOXK2 LY75 ACTG2 ZC3HAV1 CXorf38 HOXD4 SPATA32 SLC22A3 TRAFD1 HSPB9 CELSR1 LITAF TXNRD2 MT1E ZFPM1 LAT NUMBL PCDHGA4 ZNF215 CLEC16A RNF138 SLC9A1 KLF16 LRRFIP1 CACNA1H PTPRN2 HMGB4 CHCT1 IGF1 TOM1L1 DOC2B UBE2G1 EIF2AK4 PDE2A ARHGAP31 RASL11A ACVR1C TWIST1 UNC45B VAMP2 DCSTAMP SCN11A RINL HAPLN1 CRIM1 RAMP1 XKR6 ZNF329 PCOLCE2 TBX15 PRRG1 ARID3C PPP1R16B TBXT PTCHD3 ABCB9 MMRN2 SLX9 SSH1 ST8SIA1 GPR158 COL25A1 ALDH1L1 CD81 NEDD9 AUTS2 N4BP3 TIMP2 LRRC4B GALNT9 CHD9 ARHGAP45 NEURL1B TGFBI ITGA6 MCEMP1 ADGRF3 ADCY6 PEDS1 LBR RGS1 THBS2 ANOS1 SYTL3 IGFLR1 SORBS2 SGIP1 MRGPRD NKAIN3 LSP1 AMBRA1 STBD1 OTUD7B OLIG1 CLCN5 TENM4 TENM2 SUMO3 NFIA BTBD7 COG1 AGK PCDH8 RFFL PKD1L2 RAB39B RPH3AL FAM78A NKX1-2 KCNE5 SLC24A2 PDK2 PDE6B FTH1 UTP3 NECAP2 WDR17 MMP2 TRPV1 IGF2BP2 TPPP COL18A1 RASAL3 SULT4A1 S100A14 UBE2Q1 PITX2 LPP SERTAD3 SLC52A3 CAVIN3 GYS2 VSX2 PRR3 TEKTL1 NFKBIL1 EYA1 C10orf53 ITGA2B GET4 TNS2 FAM193A DOK2 DSCAML1 MFSD11 PRRT1 CLDN11 SMIM24 CD47 CASZ1 ASZ1 LONRF2 SLC16A3 PLEKHM3 TCEAL8 PDE3A ANXA2 TCF7L2 EIF4E ARHGDIB TSPAN32 DDR1 SLC2A14 GSTO2 SULT1A2 FLI1 DLG2 TPCN1 C1orf159 INAVA METRNL ALX1 KDM4B GPR37L1 TESK2 C1QTNF9 C3AR1 LHX3 CLIC1 ATP2B4 CRLF3 ARTN RHCG PLOD1 TOM1L2 OXT NUPR1 FANK1 MDGA2 NUS1 URB1 PAQR6 TNFRSF10B RUNDC3B TBXAS1 DOCK2 TRPM2 XXYLT1 PTPN22 SPTBN1 TGFBR3 RAB11FIP1 KCNA10 FUT9 PIGQ PRICKLE1 CDC42SE1 JSRP1 FAM184B CCDC88B KLF2 MGAT4C SGCA VIT TRH ATP6V0E2 FOXP4 SGPL1 B4GALT7 TACC1 HSP90B1 CD69 PLOD2 C10orf105 HS3ST3B1 JAKMIP1 ETFBKMT NT5C3A RAP1GAP2 DPYSL2 DPM2 ACOT8 ACAD10 INPP5A AGTR2 ESR1 SWSAP1 UXS1 JPH3 CRYL1 WT1 TCP11L1 TBC1D2B FOXS1 CACNA1D CSMD2 TRAPPC12 ARF4 TLR1 IFFO1 USP48 RGS14 HOXC13 LFNG MYO1D EFEMP1 NRP1 TBC1D5 FMNL1 APBB1IP PIAS1 TNFRSF8 FOXF1 SMURF2 NECTIN4 SIGIRR LHPP FLT1 SH3BP2 TNXB SALL1 USP35 TMC8 ADD3 MYLK GJC2 HES5 BRSK2 PHF12 PTPRG ARHGEF7 SYCP2L SERPINF2 ABR LMO3 OR10AD1 MYH10 CDK15 ARHGAP24 SLC75A1 CAPZB SCARF2 ARHGEF6 NELL1 PLAAT2 ZNF704 CDC42EP4 RBFOX1 ST3GAL1 SH2D7 ADAMTS17 ATP5PD MPIG6B F7 IZUMO4 DLEC1 NUB1 DUSP22 KLHDC1 GLRX2 SCGB3A1 ZNF710 CCDC40 CCDC3 GZMA HYAL1 CNMD LIFR TMEM237 BTG2 INPP5D BCOR CBFA2T2 ARHGAP44 C1QTNF7 MECOM CLDN23 CCR4 TFAP2A FAAH2 CCL24 SNX18 HPD SSBP3 MICA OGFOD3 DNAI2 WNT1 SPG7 BSG NINJ2 MEST CALD1 IRX4 LGALS9 ULK4 CLCA2 ADAMTSL5 SLC38A8 LHX1 IGSF9B ATP6V0A2 SPON1 SAMM50 DZIP3 RTN4R PCDHB3 PDE4B HOXA7 TMSB4Y RTKN MGST1 MYOZ1 CHMP1B SYT12 ZNF251 CCR2 BCL11B CHUK PCDHB2 GATA5 TESPA1 COL23A1 SFXN1 PTPRD SYT1 PRKAG2 TRIO TREML1 BCAS3 QSOX1 SH3RF3 PEBP4 INS-IGF2 TTLL4 LY86 PDGFRA NOS3 TRARG1 ADARB2 ADGRG7 NAV1 ZEB2 ASB4 MCTP1 CBFA2T3 SHISA9 BHLHE41 CNKSR3 LYNX1 IL4I1 PXYLP1 CDC50A RPS6KA2 POPDC3 ABCC5 SLC4A4 LDLRAD3 PRODH ITGA7 CHCHD6 ACOX3 PCDHA2 HTR2A SOX5 SPEG GLRX FOXC2 PLAGL1 SIX3 KCTD19 KIRREL3 FBN1 RASA3 GIMAP6 KIAA1614 CABP7 ISLR CAPN13 FRMD4A TTLL5 RBMS1 TMCC1 SLC35F3 FAM178B SIPA1 PPP1CA NEU4 CIT ALAS2 GFAP C2orf81 SZT2 RNF212 GAL EFHB PTPN6 OCA2 PCDH18 QPCT PLAT MAOB GNA12 KIF26B HLA-DRA TRAM2 GPRC5C CACNG3 LMAN1L SORCS2 RTN1 SLC6A19 SLC25A37 EXOC3L2 NEUROG1 VGLL4 TGFB2 CXXC5 FAM81A CHN1 MT3 CPEB1 ABHD5 ITPRIPL1 NAV2 H4C13 PKIG KLHL26 LPIN1 SLC1A3 SLC6A6 ERAL1 NF1 FHAD1 OR10AG1 HSPB7 DEFB124 IFITM1 BRINP2 MBTPS1 FHL2 PAX1 LAPTM5 CRIP2 VAMP8 FGF14 DTX4 MYOM1 CYP4V2 FER1L5 PFKP NCKAP5 MAML2 SHANK2 SNX33 B3GNT7 SND1 ST7L FAR1 SSBP4 LYSMD2 MYL11 EPS8L1 MAG SHOC1 CA7 MIPOL1 BTBD17 ENOX1 OCLN ANAPC7 ANO9 COL11A2 DIP2C FGF19 ARAP2 ECHDC1 GZF1 KLF6 BID EIPR1 FOXJ1 TLDC2 LRP5 KRT78 PPP3CC NCKAP1L DBX2 KXD1 ZDHHC4 FAM171A1 GSTA3 SLC8A2 TMEM240 TMC1 GHRL CCRL2 ENG HLA-F OR4A15 NSMCE2 HELZ2 HOXA9 MGAT1 SORT1 HCST KANK3 PRDM2 TNS3 VTI1A LAG3 FGF1 COX10 WNT16 MED12L VPS13D DNAH5 PRRT3 ME1 CELF1 HERC5 LIMD1 MMP17 SEZ6 KLK10 SAMD4A PHACTR1 POU4F3 ZNF502 FMO1 CAMTA1 MTMR11 ATP11A FBLL1 MLC1 KHDC4 CLTC JMJD8 ZFHX3 SUPT20HL2 PBX1 ARRDC2 EIF1AY GDF6 ST3GAL6 NXPH4 PARP1 PLAC9 FAT3 CMIP NFYB IL16 C2 DYRK1B CDH1 DDX3X ZBTB16 SNX19 CAMK4 FLACC1 LRFN1 TNNT1 FEZF2 GLT1D1 MYADM DIXDC1 EPAS1 DHRS7B ACLY ZW10 PRKCZ RFC4 DOK6 ALPL MAP4K4 DMRT3 PKNOX2 PDGFB ST6GAL2 CACNG1 FAM120B WBP1L SYNPO PLEKHA4 MARVELD1 NLGN3 IL1RN LAMA3 GRTP1 ADIG RGL3 POU2F2 CFAP65 THSD4 PCDHB15 C14orf39 KCTD2 SLC22A16 SUSD3 MAST3 DAPK3 LST1 AP2A2 TRPA1 PLCD1 CD53 ZBTB46 FCMR TACC2 MYO1E NOTCH3 SLC39A2 OPRK1 AGAP2 CPE RNF166 EIF3D EEF2K HHAT FIP1L1 UTY SLC39A10 SDK2 CFAP74 HOXA2 JAG1 MYLK4 VEPH1 CCDC152 GPRIN1 PCCA POLG PLEC CD8A MANEA CCN2 U2AF1 NKD1 PARVG NEUROD1 TTYH1 BATF IGF2BP1 C10orf71 CHRDL1 HOXD9 RAP1GAP SLC7A7 PRKG1 KCNC4 NR0B2 NLRP5 ACAN ATG4C GARIN5B KCNC2 LAMA1 MEGF6 SHANK3 DUSP10 EYA3 ITGB2 NEURL3 SLC1A6 LGI1 AOAH ABCB10 SNAP25 RAD51AP2 MYOM2 NFATC2 RPL39L ENTREP1 TBC1D24 EDC3 DAAM2 LCP2 SLC41A1 NFATC1 DNTTIP2 COBL SSTR3 LOC391322 NBEAL2 PYGM NIPA2 PLXNA2 FGF7 GFRA1 CD28 HMG20A KY CHST12 CHST3 EYA4 FGF12 TACR1 CCN4 HIVEP2 UTP23 USP7 RET COL4A3 RASGEF1C SPIRE2 OLFM1 CLIP1 SMOC2 CYP2S1 NRG1 NPAS3 SHROOM3 CALHM3 GRAP2 MRPL14 BICDL2 TAFA5 DCDC2 MAP1LC3B2 DLGAP2 B3GALNT1 PTGER4 KCNMB2 TMEM79 NAALAD2 COL4A2 DEGS1 NFKBIE TRIM14 EXOSC10 NMNAT2 SDK1 LTBP3 ADAM19 PPP1R12B HOXA3 KCNK7 DEDD2 PHLDB1 SYTL1 HMGA2 FSCN2 LOX SHF SH2D4B BTBD18 ZBTB38 TTYH3 ADAD1 DDX47 PLEKHM2 PI4K2A SYNE2 ANO7 PIK3CG TCERG1L SRY SEC14L5 PPP6R2 BIN1 RGS17 MEIS2 GFOD1 FOXK1 STAG1 TTLL8 MOB3B ABCG1 EPHA5 CRIP1 RGS6 S100Z CLCN7 DYSF ENPP6 KCNE4 CPQ CYP2C8 WWTR1 VIPR2 ALDH1A2 JPH2 PDHA2 ARHGAP30 AGO2 ANKFY1 RTL8B CHL1 RAB33B BIN2 GPC6 RIPK3 PABPC1L PLEKHG3 TTC7B RNF220 TBL1XR1 CCDC92 UXT MAPK4 FAM180A TBC1D10A OSR1 GSC PPP4R3C UBE2G2 CCM2 AP1M2 MREG SLC47A1 FAM53B FLNB RNF39 DOCK5 TBR1 NCR1 RFESD KLK7 ITIH2 RIMS3 ACTR3B SIX5 LNP1 GRK2 ZNF619 ATOH1 PLVAP ERLIN2 RAPGEF4 IL23R GALNT18 CCR7 PCSK6 MAP1B NLRC3 BOK GSTA4 PIEZO1 SELPLG HOXC4 ANKRD6 PSMB8 CXCR1 SOX11 ELAVL4 ANKRD40 ZFP14 INSC IER3 TBX5 SLC39A11 BAIAP2 ERBB2 RALY DISP1 FMNL2 TEKT1 CTBP2 PCED1B PPP1R11 CD37 SLIT3 CDPF1 ANXA4 GLTP USP44 GCSAML TLNRD1 NRXN3 ZNF831 NIBAN2 ZFAND4 GSX2 ADAM28 ALK NCK2 LMTK3 CELF4 ALDH3A1 OLFM2 SIX2 PTCRA JAK3 ZNF718 CD48 SNX20 MAP4K1 SLC26A5 B3GAT1 LGALS12 TRIM68 PRKAR1B NSUN4 NR2F2 TBX3 SRM GPC5 PIK3C2B PXN RNLS CAT ZNF423 RCCD1 MEFV NDST1 SORCS3 VAX1 RUNX1 UROC1 RAB33A GABRB3 JADE3 TANK DACH2 ANO2 TCFL5 MOB3A CHAT KCNK13 TBXA2R CBFB ACACA DACT1 COL6A2 GATAD2B NUP88 ACSF3 EPHA1 ASCL2 GDNF HNRNPH1 HAUS7 GINS4 MCPH1 NR5A2 CAPN5 PEX5L LCP1 TBCD ZNF257 PLCH2 CPLX3 ADAMTS1 PLEKHH3 TMPRSS2 CPT2 PDE4A CCDC28B ANKRD34B

Column: 125_2016_4074_MOESM6_ESM.xlsx-Blad1-ESM_Table_7_Over-represented_pathways_among_223_differentially_expressed_genes_with_DMS_in_SAT_between_insulin_resistant_and_sensitive_womena
Caption: pathways related to integrin cell surface interactions, focal adhesion and insulin signalling (ESM Table **7**)  (XLSX 16 kb)
Genes (52): CCND2 COL4A2 ACTA1 LAMB3 BMPR2 ARHGAP26 NR3C1 GNAI1 ID3 PAG1 NDRG1 RBL2 CYTH1 PPM1A FLNC PFKFB3 GPC1 COL5A1 MAPK8 IRF8 EPS15 CSK BCL2L1 BRAF CITED2 SMAD9 ADCY7 HK1 GAB1 SIN3A AKT3 TBL1XR1 NRIP1 NEDD4L PHKA2 ID4 BNIP3L FRS2 COL5A2 PTPRJ ADRB2 BMP6 SLC3A2 NBN FGF2 PDE3A ADAM12 RANBP9 COL6A2 IRS2 COL4A1 KCNN4
